Paper: PMC12721125 (part 155 of 164)
Source: Rummagene, which extracts columns of genes from supplementary tables. Genes are given as human symbols even where the study used another organism, and not in the table's order.

Column: peerj-13-20467-s006.xlsx-c5_go_v2023_2_Hs_symbols-Unnamed_1395
Genes (60): RPS27L, VPS54, TSPO, ZNF491, ZBED6, VCX3A, SERBP1, TLR3, SERPINF2, TIE1, ROCK2, ZAR1L, SOSTDC1, ULK4, UBE3A, TMPRSS15, PRKCI, SPRY2, STX2, PRKACG, SLC25A46, SLC25A25, SLC20A2, S100A13, TAS2R31, SCN11A, STX18, ZNF816, TRAF5, TPM2, ZC3H14, SMAD1, SRPK2, WTAP, TAF10, REG1A, SH3BP4, PRKCD, RNASEH2A, RERE, RBL2, SCUBE3, SLC1A2, TRAPPC6B, SMARCAL1, TSLP, UCP2, SLCO2A1, PGM3, STX3, TBCD, TDG, SLAMF1, TRIP13, TOMM70, RPS15, TNFRSF4, SLC11A2, ZBTB14, ZBTB7A

Column: peerj-13-20467-s006.xlsx-c5_go_v2023_2_Hs_symbols-Unnamed_1396
Genes (61): PRKD1, STX3, STXBP1, ZNF492, ROMO1, TAS2R38, RNASEH2B, VCX3B, TRO, TAF11, ZC3H12A, TBX21, S100A4, SH3RF1, RET, SERPINH1, SPHK1, TMPRSS2, RRAGA, TLR4, TRAPPC9, VSIG2, UFD1, XAB2, SCX, SLC22A5, SCN1A, SMC1A, SLC25A27, SRA1, ZC3H18, ZBTB16, ZBTB7B, REG1B, TRAF6, RPS20, SERTAD1, RBM19, TIGAR, ZBTB17, SLC11A1, SRPK3, TTBK1, SLC25A47, SLC12A5, TP53, TDO2, UNC13A, UCN, PGP, PRKCQ, SMAD2, RPS3, TRAPPC8, PRKAG1, TSPAN32, STX4, TNFRSF9, SLC1A3, SLCO2B1, TPM3

Column: peerj-13-20467-s006.xlsx-c5_go_v2023_2_Hs_symbols-Unnamed_1397
Genes (62): ZC3H4, RPS3, TPM4, RFFL, PRKD2, SMAD3, UCN3, XRN2, SLC25A48, TNFSF11, S100A7, ZBTB7C, RRAGB, SLCO3A1, UFL1, UNC5A, TIMP1, TECPR1, SLC1A4, RBM34, SLC26A6, REG3A, WASHC1, SCN1B, PRKCZ, TAF11L10, SLC24A3, TAS2R39, SDC1, TPCN2, TSPAN6, RPS6, SRPX2, ZNF493, STX4, SMC1B, TMPRSS3, TRAK1, ZBTB17, ZNF821, ZC3H12B, TRDN, RNASEH2C, TECTA, SH3RF2, TWF2, TLR6, TRAPPC9, SLC1A1, SPHK2, SRF, STYXL1, SERTAD2, PHGDH, ZBTB18, PRKAG2, SLC25A38, STX5, RORA, VHL, TRPC3, SESN2

Column: peerj-13-20467-s006.xlsx-c5_go_v2023_2_Hs_symbols-Unnamed_1398
Genes (61): ZBTB8A, PHKG2, ZBTB22, SLCO4A1, UNC119, SHANK2, TRAK2, TPR, SMAD4, S100A8, ZC3H12C, ZNF496, SLC2A10, ZBTB18, YBEY, SDCBP, RPS6KA1, TSPAN8, TIMP2, TREX1, SLC1A3, SULT4A1, ZNF823, SCN2A, SET, TWIST1, RORB, TMPRSS4, TAS2R4, STAP1, TAF11L11, TEK, PRKD3, ZC3HAV1, ULK3, WDTC1, PRKD1, RRAGC, TM7SF3, STX5, TECPR2, STX6, SPN, SLC25A5, SLC30A1, RFX3, UNC5B, RBMX, RNF103, SRRT, SERTAD3, SLC1A6, TPPP, TNFSF13, SLC25A40, PRKAG3, REG3G, TRARG1, SMC2, VMP1, TRPC6

Column: peerj-13-20467-s006.xlsx-c5_go_v2023_2_Hs_symbols-Unnamed_1399
Genes (61): SLC1A7, SVBP, ZBTB8B, UNC5C, TRAP1, TTBK1, S100A9, STX8, STAT2, TREM2, TMPRSS5, RNF111, PRKD2, SETD7, ZC3H12D, TENM1, SMAD7, IFT54, SLC25A44, ZBTB32, SLCO4C1, SRSF6, TXLNG, SLC35H1, TAF11L12, YBX1, UNC13A, PRKAR1A, SETD3, TRIM13, STX6, RORC, ZCCHC17, RGCC, TPPP2, SLC23A2, TMBIM1, TIMP3, REL, TRPC7, SHARPIN, RRAGD, SLC30A8, PHYH, SQSTM1, SELENON, TAS2R40, RPS6KA6, WNT10B, ZNF497, TNFSF13B, RBPJ, UNC5B, SLC25A51, RPS6KA2, TENT2, PRKDC, ZBTB2, SCN2B, VPS51, SMC3

Column: peerj-13-20467-s006.xlsx-c5_go_v2023_2_Hs_symbols-Unnamed_1400
Genes (61): PIAS4, SCN3A, RELA, SULF1, RNF113A, TMPRSS6, PRKDC, ZBTB33, TAF11L13, RRM1, RPS6KA3, VRK1, ZBTB9, TIMP4, SLC25A46, S100B, SMC4, TSGA10, SETDB1, SLC25A52, TMBIM4, TREX1, SELENOS, STX7, YJU2, PRKAR1B, TENM2, SLC24A1, UNC5D, SMARCA2, SLC7A5, URI1, TTI1, TAS2R41, ZNF500, STAT3, TPPP3, ZNF829, UNC13B, SLCO5A1, TRIM59, RPS6KB1, TENT4A, TRAT1, SREBF1, SS18, SHH, PRMT1, RPE65, ZCCHC7, SLC3A2, TYMP, SYNE1, ZFAND1, WNT4, TNFSF14, SETD4, RGN, RBPJL, TRAF3IP2, ZBTB20

Column: peerj-13-20467-s006.xlsx-c5_go_v2023_2_Hs_symbols-Unnamed_1401
Genes (61): SSTR1, UNC13C, TRAK1, TMPRSS7, UNCX, ZC3H8, SULF2, PRKAR2A, TPR, ZNF501, SLC24A2, RHBDF1, SHISA2, SLC25A5, ZBTB34, YJU2B, TTI2, TENT4B, SLC39A12, SMC5, SALL1, XBP1, ZBTB21, TNFSF18, SETSIP, SCN3B, TYROBP, RPS7, RPL13A, RELB, SYNE2, PRPS1, SETD7, TINF2, STK10, USP10, RCC1, PIBF1, ZCCHC8, ZFP36, SLFN14, RNF121, TAS2R42, RPS6KB1, SMARCA4, ZNF83, SLC25A53, TENM3, TRIM23, SS18L1, STX8, TRIQK, PRKN, RRM2, TAF11L14, WASHC2A, TSNAX, TMBIM6, SLC46A2, SLCO6A1, SEMA6A

Column: peerj-13-20467-s006.xlsx-c5_go_v2023_2_Hs_symbols-Unnamed_1402
Genes (59): TIPRL, SETSIP, ZFP36L1, SMC6, ZBTB25, SYNGAP1, SLC26A3, PID1, SLC25A22, TTLL12, TRPM1, TRAK2, SLC44A4, TMPRSS9, SLC52A1, TRIM27, TSNAXIP1, SLMAP, TPX2, YRDC, RNF126, WASHC2C, RPTOR, TENM4, SF3B3, SCN4A, ZBTB37, PRKRA, SUN5, TAF11L2, UNC5C, PRPS1L1, RCC2, TNFSF4, SASH1, ZEB1, ZNF502, STXBP1, TMC8, STK11, TAS2R43, SSTR2, RHOA, SLIT3, USP15, SMARCB1, PRKAR2B, SHISA3, SLC25A6, UNK, RPL23, YWHAH, RFPL1, SERPINA12, ST7, TENT5A, RRM2B, UBASH3B, ZDHHC2

Column: peerj-13-20467-s006.xlsx-c5_go_v2023_2_Hs_symbols-Unnamed_1403
Genes (61): TENT5B, PRLR, TRAM1, ZNF835, TRPM8, SURF4, ZER1, TRIM72, TESC, IFT54, SLN, TAF11L3, SMCHD1, SETX, UPF3B, SFMBT1, YTHDC1, STXBP2, TNFSF8, RNF13, ZNF207, RRAGA, PRPS2, STK16, STAT1, SMARCC1, ZBTB43, ZEB2, SHISA6, SLC29A1, SMAD1, RSF1, SERPINB9, RHOB, RCCD1, SLC27A1, RRM1, TMTC3, PRKCA, SLC45A3, SCEL, ZBTB26, RFPL2, PIK3CA, SYT1, SLC52A2, TMEM109, WDFY1, TWIST1, ZBTB20, RPL27, TIRAP, UCHL5, TAS2R45, TSPAN8, ZNF506, USP18, USH1C, SLC26A4, SCN4B, SSTR3

Column: peerj-13-20467-s006.xlsx-c5_go_v2023_2_Hs_symbols-Unnamed_1404
Genes (60): TMUB1, USP20, RTCB, TMEM14A, TXK, TRIP10, RPS3, RRAGB, SMARCC2, SF3B1, SVIP, TRAM1L1, RNF138, ZNF510, TAF11L4, SLC4A10, SSTR4, RHOC, ZNF276, TESK1, TENT5C, REC8, SMG1, SFMBT2, SCN5A, SHLD1, SMDT1, SLC26A6, TRDN, ZBTB46, RFPL3, PRMT2, STK17A, SLC7A1, TSPY1, PRKCB, STAT3, SERPINF1, PRPSAP1, WDFY3, SLC27A3, ZFP69, RRM2, ZBTB32, UQCRQ, TAS2R46, TNFSF9, STXBP3, TSPO2, ZFAND2A, UFL1, SMAD2, SLC2A2, ZFAT, PINK1, YTHDF2, USH2A, ZNF836, SCGN, TLR3

Column: peerj-13-20467-s006.xlsx-c5_go_v2023_2_Hs_symbols-Unnamed_1405
Genes (61): RHOD, TRAM2, SLC30A1, RFPL4A, USP14, ZFAND2B, SESN1, RPS6KA2, ZBTB7A, SLC29A3, TMEM161A, TTYH1, SLC7A5, ZBTB33, TENT5D, TRIM27, PIP4P1, SNRK, RTF1, SSTR5, ZNF837, TMUB2, RRAGC, ZFHX2, STK17B, SLC4A7, ULK1, USH1C, WDR12, TNIP1, SF3B3, TXNDC12, TRIP11, TSPY10, PRPSAP2, RECQL, ZNF512B, STXBP4, SMARCD1, SYT17, SFPQ, STAT5B, SNAP25, TAS2R5, SCHIP1, USP47, ZMPSTE24, TAF11L6, SMAD3, ZBTB5, SYAP1, PRNP, SLC27A1, SHLD2, ZNF804A, SCN7A, TLR4, PRKCD, RNF139, RRM2B, TESK2

Column: peerj-13-20467-s006.xlsx-c5_go_v2023_2_Hs_symbols-Unnamed_1406
Genes (62): ZNF84, TUNAR, ZFHX3, SYBU, TRDN, TAS2R50, RRP8, SFRP2, TYRO3, SF3B4, RTRAF, PRR16, SMARCD2, ZNF513, TRPV6, TNIP2, SCN8A, RFPL4AL1, STXBP5, SHLD3, SLC30A2, SNRNP200, SLC30A8, TRIM36, SYT2, TLR6, ZBTB8B, USP50, TESPA1, TAF11L7, RHOF, USH1G, ZBTB34, WHR1, ULK2, SLC9A9, PIPOX, ZNFX1, SLC28A2, TSLIG1, RNF152, STAU2, TMEM164, PROC, RPS6KA3, WDR18, PRKCE, STAT3, SNCA, SESN2, ZFP36, USP7, SLC6A4, ZNF202, TSPY2, RECQL4, TRAPPC1, RRAGD, TNF, TET1, SCIMP, SMAD5

Column: peerj-13-20467-s006.xlsx-c5_go_v2023_2_Hs_symbols-Unnamed_1407
Genes (59): TUSC3, SCRIB, ZFHX4, TET2, TNFAIP1, ZW10, SESN3, SLC30A7, SMARCD3, STK24, SYN1, RUVBL1, USP8, SLC29A1, TRIM37, TRAPPC10, TFE3, SLFN11, VASN, ZFP36L1, SIAH2, RNF167, TAS2R60, ZNF514, SCN9A, RRS1, UTP25, RRAS, PRTFDC1, PRODH, TSPY3, ZBTB37, TNIP3, USH2A, RHOG, TMEM215, STXBP5L, STRA6, ZC3H10, RECQL5, RFTN1, TSC2, ZC3H6, SLC32A1, RPS6KB1, SNTA1, TMBIM1, STK11, SYT3, PRKCG, TYROBP, SGTA, SOAT1, SF3B5, SLC7A5, WDR3, ZNF670, TAF11L8, PKLR

Column: peerj-13-20467-s006.xlsx-c5_go_v2023_2_Hs_symbols-Unnamed_1408
Genes (60): SETX, SMARCE1, SLC38A1, TOB2, TMBIM6, SHANK1, PROK2, TET3, TRIM46, REL, SORBS1, ZNF516, VCP, ZC3H8, TAS2R7, RPTOR, SUCNR1, TMF1, SLFN13, ZWILCH, ZNF841, RSPH1, TXNDC11, SCP2, USP33, TRAPPC11, TSPY4, SIGIRR, TNFAIP3, SYNDIG1L, ZFP1, ZBTB38, SLC2A1, PSAT1, TSG101, SMAD7, STK25, RHBDD3, UTRN, ZC3H13, RUVBL2, WDR33, PKM, SFPQ, RRM2B, SOAT2, STYX, SLC30A9, SLC8A3, PRKCH, TFRC, VASH1, ZPBP2, SCT, RHOJ, SYT4, TAF11L9, UBASH3B, RNF168, ZFP36L2

Column: peerj-13-20467-s006.xlsx-c5_go_v2023_2_Hs_symbols-Unnamed_1409
Genes (60): VDAC2, TRIM54, UBE2K, TRH, SIGLEC10, STK26, PROP1, SYNE1, SLC2A10, TAAR1, STK3, SUCNR1, ZC3H14, SHARPIN, RNF169, PLA2G10, ZEB1, RTEL1, SLPI, RRAGA, TGFB1, SLC38A2, PRKCI, RELA, RIC8A, USP9X, SCTR, WDR36, SFR1, TAS2R8, RRN3, ZWINT, TAF12, TMED2, TSNARE1, ZFP14, SMARCA5, TRAPPC12, ZNF517, TEX264, SORD, SZT2, TYRO3, PSPH, TNFRSF1B, SMO, SORT1, TOMM70, UTS2, TMIGD1, ZNF844, RHBDF2, SCRIB, SLC9A6, VASH2, SLC35F6, SAE1, ZBTB39, TSPY8, ZHX2

Column: peerj-13-20467-s006.xlsx-c5_go_v2023_2_Hs_symbols-Unnamed_1410
Genes (58): RRAGB, VAX1, STK4, PRR5, UST, WDR43, SHC1, SLC2A2, PRKCQ, TAAR2, UBE2N, SFRP1, TMIGD3, RICTOR, TAS2R9, SPAST, TACSTD2, VAC14, SUFU, STK3, SLC39A9, TNFSF10, SYNRG, RIGI, ZNF518A, SPHK2, SLIT1, SAP130, SMOC2, SLC44A4, TNF, ZBTB4, RNF175, ZEB2, ZMPSTE24, TRIOBP, TRIM24, TSPAN18, TGFB1I1, PSTK, TFEB, SIN3A, ZNF845, RELB, RRS1, TOX, TRAPPC13, PLA2G15, SMCHD1, VEPH1, SCUBE1, RTF2, TSPY9, ZC3H3, SCRN1, SMAD3, UBA1, ZFP2

Column: peerj-13-20467-s006.xlsx-c5_go_v2023_2_Hs_symbols-Unnamed_1411
Genes (58): TGFB1, PRR7, VGLL4, TNFSF15, PLA2G1B, SUCO, SLC2A4, REPIN1, SFRP2, SHFL, SMCR8, SCUBE3, ZNF846, RIN2, SUMO1, TRAPPC2, RIGI, TUB, AFG2A, RNF183, RRAGC, VAMP1, ZFP28, TNFAIP3, RTKN2, ZBTB42, VAPA, TBC1D24, TP53BP1, SAP18, VCAN, TRIM25, SCT, SINHCAF, PTAFR, TAF13, UBA5, SLC41A3, SLC4A10, STK31, ZFHX2, ZC3H7A, WDR46, SYS1, ZNF518B, SPNS1, TMSB4X, TGFB2, TRIP10, SMTNL1, TSSK1B, SLIT2, RTKN, SMAD6, UBE2V1, TANC1, PRKCZ, ZNF418

Column: peerj-13-20467-s006.xlsx-c5_go_v2023_2_Hs_symbols-Unnamed_1412
Genes (60): PLA2G2C, ZFP3, RNF185, TRPM2, SAP30, SMARCA4, NCOR2, SUFU, PTCD1, PRKD1, RTN4, WDR55, SIRPA, TULP1, AFG2B, VCL, TGFBRAP1, RIN3, RTTN, SDCBP, SLC30A1, SYT1, RRAGD, ZFHX3, TSSK2, SGF29, VAMP2, RIOK3, TNIP1, TNFAIP8, RFC1, SLC44A1, SLC4A8, VHL, SHMT2, ZBTB45, ZNF85, TBL1X, TAAR5, ZC3H7B, SMURF1, TGFBI, SFRP4, ZNF598, STK32A, UBE2V2, TANC2, UBA52, VASH2, TRIM37, SLIT3, TNF, SCYL2, ZNF519, SURF4, PRUNE2, TAF1B, SMG1, TRAPPC2B, SPNS2

Column: peerj-13-20467-s006.xlsx-c5_go_v2023_2_Hs_symbols-Unnamed_1413
Genes (60): VASP, SMG5, THNSL2, ZNRF1, TNP1, RNF186, SLC44A2, SLC5A7, TSSK3, TNFRSF10A, STK32B, SAP30L, TRIP6, ZFHX4, UBAC2, SLITRK1, PLA2G2F, RUNX3, PTCD3, SHROOM1, SIRT1, RTN4R, UBQLN1, TGFBR2, RIPK1, SGCB, PRKD2, SMARCB1, SDC1, TAOK2, ZBTB46, TRAF2, VPS11, TRAPPC2L, SYT11, SHC1, ZFP30, SPEG, TIPE1, SVBP, TAAR6, RIPK3, SLC30A10, SEC13, WDR74, TBR1, TAF1C, VAMP3, ZCCHC4, TUSC2, RFC2, PSEN1, TRPM7, ZNF521, SMURF2, ZNF850, RUNX2, SPNS3, VDR, SULT1E1

Column: peerj-13-20467-s006.xlsx-c5_go_v2023_2_Hs_symbols-Unnamed_1414
Genes (60): VAMP7, SHH, TSSK4, TRAF3, UBQLN2, TNP2, RUBCN, WDR75, RIPK2, TRAPPC3, PRKD3, ZBTB49, VPS18, TIPE2, RFC3, ZFP37, SYT17, SIRT2, RUVBL2, SMG6, PSEN2, SLC6A1, SLC30A2, TBX1, SDC4, RNF34, TAF1L, TVP23A, TNFRSF10B, RIPOR1, SMC5, THRAP3, SLC8A3, SPG7, SGK1, ZCCHC8, TAOK3, PLA2G3, TRPV4, STK32C, SHROOM2, SNAI1, ZNF524, SULT2B1, TAAR8, RUVBL1, ZNF852, SVIP, UBB, VAX1, ZNRF2, TRPC1, SRI, SART1, SLITRK2, SECTM1, TGM2, VEGFA, PTDSS1, ZFPM1

Column: peerj-13-20467-s006.xlsx-c5_go_v2023_2_Hs_symbols-Unnamed_1415
Genes (60): SHROOM3, SYBU, SPHK1, SIRT3, ZNF853, ZNF525, RUNDC3A, SATB2, SNW1, WDR82, TCAP, TOLLIP, TAPT1, SEH1L, TAAR9, ZBTB5, SLC30A5, UBQLN4, TIPE3, SYT4, PRKDC, RNF5, VPS25, SMC6, TRAF6, SDCBP, PTDSS2, PLA2G4A, TSSK6, SMG7, RFC4, PSMD10, RUVBL2, ZFP41, VEGFB, SLITRK3, TSC1, RIPK3, STK33, ZCRB1, THBS1, SLC6A2, SRP54, SH2B2, ZFPM2, SHOX, TRAPPC3L, UBC, ZNRF3, TVP23B, RWDD1, SLC8B1, VCAN, SUPT6H, TNFRSF11A, VAX2, RIPOR2, TAF2, TSHB, TICAM1

Column: peerj-13-20467-s006.xlsx-c5_go_v2023_2_Hs_symbols-Unnamed_1416
Genes (60): SNX4, SLC9A1, TAF3, SCLY, SUZ12, PTGIS, RNASE1, PRKG1, SDHD, PLA2G4B, TTC12, TRAFD1, SLC6A3, VCP, SKI, ZFX, SLITRK4, TSLP, ZFC3H1, SIRT1, RNASE10, SYK, RXFP2, TCF15, THBS2, UBE2J1, SLC30A7, STAC, TACR1, SMPD1, TSPAN32, TVP23C, UBXN1, RNF8, TNFRSF10A, VCAM1, TBC1D1, VRK3, TNFSF10, TRAPPC4, ZNRF4, VEGFC, SMG8, SELENOT, ZFP42, TIGAR, TAF11, RXFP3, ZBTB6, SH3BP4, WEE1, STK35, ZNF860, PSME3, RXRA, ZNF526, SHROOM4, SPHK2, RFC5, TOM1L1

Column: peerj-13-20467-s006.xlsx-c5_go_v2023_2_Hs_symbols-Unnamed_1417
Genes (59): RND1, THBS3, TTBK2, VDAC1, SIRT2, SLITRK5, TRAPPC5, VCAN, TTC21A, TACR2, WRN, ZNF527, RYK, TSNAX, SKIL, TBC1D10A, TAF4, TNFSF11, SLC30A8, TNFRSF10B, TECTA, ZPR1, SDHA, VEGFD, PLA2G4C, TXLNA, ZFP36L1, STK36, PTK2B, SMPDL3B, RXRB, PRKG2, SMG9, TANGO2, RNASE10, RFWD3, SLC6A4, SOCS1, ZFP57, SELP, STAC2, TIMP1, ZBTB7A, SYNDIG1, SH3GL2, SAC3D1, ZFY, PSMG2, SYAP1, UBE2J2, VSNL1, UCHL5, RNFT1, TRAT1, SEC16B, SLC9A6, SHTN1, SPO11, TOPORS

Column: peerj-13-20467-s006.xlsx-c5_go_v2023_2_Hs_symbols-Unnamed_1418
Genes (59): ZGPAT, UCN, PRKX, SMO, SPR, TACR3, RXRG, RND2, WT1, RFX1, TENM4, ZFP62, SH3RF1, TRAPPC6A, TTC12, TNFSF15, SLC9B2, TYRO3, TBC1D10B, PTRH1, ZNF865, SNCA, VCL, TIMP2, RNASE11, SIRT7, SDHB, ZMAT2, TOR1A, S100A12, SLITRK6, SAPCD2, TAPBP, SLC30A9, TSPAN4, RNFT2, THBS4, ZBTB7B, SEMA3A, SYNE3, VGF, SLC6A5, STK38, UBIAD1, PLA2G4D, SEC24A, TNFRSF10C, VWC2, SYK, SIDT2, SKOR1, SOCS5, ZNF528, PTCRA, TAF4B, IFT56, VEZF1, ZRANB1, STAC3

Column: peerj-13-20467-s006.xlsx-c5_go_v2023_2_Hs_symbols-Unnamed_1419
Genes (58): ZNF875, TFAP2A, SIX1, RYR1, SLC31A1, TNFRSF10D, PLA2G4F, SDHC, TAF5, TYROBP, PTEN, RND3, SLIRP, PTS, TP53, ZMAT5, SLC6A6, TTK, SOD1, ROCK2, SKOR2, VGLL4, ZBTB8A, S100A13, SRC, SMAD4, SNW1, VWC2L, TNKS, TIMP3, UBQLN4, TRAPPC6B, ZHX1, TSPAN8, SHC1, VEGFA, TAPT1, ZSWIM8, VHL, SYNGR1, UFD1, TTC17, THEMIS2, SEC24B, RNASE12, SMYD5, STK38L, STEAP1, ZNF529, TBC1D10C, SYNGAP1, TAPBPL, ZFP69, SIN3A, XNDC1N, SASS6, SEMA3E, RFX2

Column: peerj-13-20467-s006.xlsx-c5_go_v2023_2_Hs_symbols-Unnamed_1420
Genes (58): TAF6, TNFRSF12A, VHL, SLA2, WDR24, UBXN1, TAS1R3, PTGFR, TTLL1, SLC6A9, SMARCA1, PUM1, ZC3H10, SND1, THSD1, VEGFC, ZHX2, ZMPSTE24, RNASE13, TAS1R1, RNF20, SLIT3, VPS18, ZFP69B, UBAP1, IFT56, ZNF530, STK39, ROMO1, SIX2, SIN3B, SBDS, RFX3, TSPOAP1, STEAP2, SYT4, XPC, SEMA4C, SELE, TP53INP2, PRP4K, TRAPPC8, SORL1, ZYG11B, TOM1L1, SDHD, TGFBI, RYR2, TIMP4, SRCAP, UFL1, SHCBP1, SYNJ2BP, SLC31A2, SNX3, S100A4, PLA2G5, TBC1D13

Column: peerj-13-20467-s006.xlsx-c5_go_v2023_2_Hs_symbols-Unnamed_1421
Genes (59): SLC34A1, THY1, TPP1, SLC7A10, SYNRG, S100A7, RORA, VPS35, VEGFD, SEC11A, PTGIS, TREM2, VNN1, WDR59, SEMA4D, TTLL3, PUM2, SMARCD3, ZNF326, TTR, STK4, SOD2, TACSTD2, TOPORS, TAS1R2, ZFP82, TAS2R16, TBC1D14, SMAD5, TIRAP, RNASE2, SNIP1, SCAND3, ZC3H14, STEAP3, SELENOK, ZNF878, PRPS1, SOX10, ZNF534, RNF41, RFX4, UIMC1, XPO1, SIRT1, SLAMF1, TAF6L, UBXN4, SRD5A1, TNFRSF18, TTC8, SIX3, SHISA2, TH, PLA2G6, ZHX3, RYR3, UBE2O, TRAPPC9

Column: peerj-13-20467-s006.xlsx-c5_go_v2023_2_Hs_symbols-Unnamed_1422
Genes (58): TTLL8, TUB, SLAMF8, SNX12, SLC34A2, SMARCE1, PRPS1L1, WFIKKN1, TIAM1, RNASE3, VSIR, SP1, RPA1, TLK2, ZFP90, SLC7A11, STEAP4, TAF8, SYS1, TBC1D14, TP53, VPS45, TRARG1, SHMT1, SMCP, ULK4, THRA, TBC1D15, TAF7, SRMS, VHL, TAS1R3, UBXN7, S100A8, TPP2, ZNF473, SIRT2, S100A14, SCRIB, SIX4, RNH1, ZMYND8, PLA2G7, ZNF879, UBE3A, TREML4, TNFRSF1A, PUM3, SOX11, RFX5, TTK, XPO6, SEMA5A, PTGS2, ZNF536, ZC3H4, SELENON, STK40

Column: peerj-13-20467-s006.xlsx-c5_go_v2023_2_Hs_symbols-Unnamed_1423
Genes (59): TNFRSF1B, SOCS5, SLC34A3, TUBB, VIM, ZNF174, SP100, UBXN8, TAL1, VPS54, SHOC2, TPD52L1, ZNF540, ZNF638, WFIKKN2, SLC8A2, TRIM23, RPA2, PRPS2, SEMA7A, RNASE4, SYT4, UNC5CL, SOX12, XRCC1, STIM1, SMDT1, UBQLN2, ZC3H6, TBC1D20, STOX1, TAS2R1, THRB, PTH, ROBO1, RFX6, ZFP92, SMO, SLC12A2, TIGIT, TLR9, ZNF880, TAF7L, TTLL9, SIRT6, SRPK1, S100A9, TPSAB1, S100A16, TTL, SIX5, VSTM5, SEC11C, PLAA, SELENOS, TBC1D16, SDCBP, PURA, TREX1

Column: peerj-13-20467-s006.xlsx-c5_go_v2023_2_Hs_symbols-Unnamed_1424
Genes (58): TIMM10B, ZNF385A, TPX2, TNFRSF25, RFX7, ZC3H8, ROBO4, SLC24A4, UCHL1, ZNF543, TBC1D23, SELENOT, SMURF1, S100A7, TAF8, ZFPM1, SEPTIN4, SIRT7, ZNF830, STIM2, TUBA8, WARS1, SRPK2, TM9SF1, VLDLR, SLC8A3, RPA3, UBXN6, WFS1, SOX13, SIK2, SPAG11A, STRADA, TTLL1, S100B, UNC93B1, SEL1L, SOX11, TBC1D17, PUS7, TAS2R10, TRIM27, PRPSAP1, SYT7, SLC35D3, TPSB2, TIFAB, RNASE6, ZNF883, SDCCAG8, PLAAT3, PTK2, XRCC5, VTI1A, SKAP1, TUBB3, SMIM20, TBC1D24

Column: peerj-13-20467-s006.xlsx-c5_go_v2023_2_Hs_symbols-Unnamed_1425
Genes (58): TBC1D19, SOX15, ZNF888, UFD1, SENP3, STIMATE, SPAG11B, WARS2, PTK2B, SMURF1, USF1, TMBIM6, RNASE7, TUBB8, TINAG, PLB1, SIN3A, SLC25A31, ZCCHC17, PXYLP1, WIF1, SRPK3, TRAF2, VTI1B, ZNHIT3, ZNF396, SASH1, ZNF544, SKI, SLC35G1, RFX8, TBC1D5, VPS13B, STRADB, SNAP25, TAF9, ZFPM2, SIX1, TTLL11, S100A8, RPA4, SYTL1, TNFRSF6B, TRIM28, PRPSAP2, TBX1, SERINC3, SLC8B1, XRCC6, TAS2R13, UEVLD, TUBB4B, TPSD1, SDE2, ROCK1, TIMM10, SEMG1, SOX9

Column: peerj-13-20467-s006.xlsx-c5_go_v2023_2_Hs_symbols-Unnamed_1426
Genes (58): TJP1, PYCR1, RGS12, TCP1, TULP3, VWC2, TAS2R14, WNK2, TRIB1, WASF3, UFL1, TIMM13, SLC38A3, STYK1, XRN2, TUBG1, SNAP23, TPSG1, TRIM37, TMEM150B, ZNHIT6, SLC25A4, VPS54, USP1, ZNF891, ZEB1, SLC11A1, SNAPIN, ROCK2, TBX19, ZNF446, TRAF4, SYTL2, SERP1, TTLL13, SOX4, ZFX, TAFAZZIN, TNFRSF8, SCAI, RPL26, SRR, SPI1, SEH1L, SIX2, PTMA, SLC9B2, SEPTIN1, PSKH1, ZNF546, RNASE8, STK39, UNC119, SESN2, PLCB1, TBC1D2, S100A9, SINHCAF

Column: peerj-13-20467-s006.xlsx-c5_go_v2023_2_Hs_symbols-Unnamed_1427
Genes (59): ZEB2, TRAF6, SLITRK3, TDRD3, PLCG2, ROPN1, ZNF487, SLC39A10, TBC1D20, TBX20, SPINK5, RHNO1, PTMS, STOM, PSKH2, ZFY, TMEM208, PYCR2, TTLL2, TRIM46, TRABD2A, TRIL, RNASE9, SEPTIN2, USP13, SOX5, TAL1, TYK2, SPI1, SRXN1, SYAP1, SCHIP1, SYTL3, SNCA, SNPH, UNC13A, ZPR1, TUBG2, SARM1, TNFSF10, RPS27L, ZNF547, SKIL, ZNF892, SETD1A, SLC25A5, SLC30A9, TAS2R16, VWC2L, UGT1A1, TIMM8B, YPEL2, VSX1, WNT1, SERPINA12, WDPCP, SIRT1, TJP2, SENP5

Column: peerj-13-20467-s006.xlsx-c5_go_v2023_2_Hs_symbols-Unnamed_1428
Genes (59): SNN, RNASEL, SERPINE2, ROPN1B, TTLL3, TREM2, RHOXF1, TUBGCP2, YPEL3, RPS3, SYTL4, PSMC1, SPINK5, ZGLP1, TRIM11, TYMP, TRIM58, SLC39A13, SEPTIN4, TAPBP, SOX6, SLITRK5, SIRT2, TBC1D21, SETD1B, TAS2R19, WDR5, ZNF548, SYK, PTPA, ZFHX3, SLC38A2, ZNF90, TENM1, PLEK, SNW1, TRABD2B, SLC25A6, TBX21, STARD9, SKOR2, TMEM39A, UNC13B, UGT1A10, SASH1, STRA6, SCIMP, PYCR3, TJP3, TIMM9, SENP6, USP14, TNFSF12, ZNF580, VWC2, WASF1, ZRANB2, WNT11, SPIRE1

Column: peerj-13-20467-s006.xlsx-c5_go_v2023_2_Hs_symbols-Unnamed_1429
Genes (59): USP15, PSMC2, PYM1, ZRSR2, RHOXF2, SOX8, SLC39A14, PTPMT1, SLC27A4, SLURP2, TAPBPL, SCT, TBX3, TAB1, TIMP3, TNFSF18, SNPH, WDR62, SETD5, SERPINF2, ZNF91, SBNO2, SIX1, YPEL4, UGT1A3, TENM2, VWC2L, SEPTIN5, SPN, SLC38A3, ROPN1L, STRIT1, TRIAP1, SEPTIN1, TRAF3, ZGPAT, TBC1D22A, TUBGCP3, ZNF618, SLC25A3, TRIM15, TYROBP, WNT16, PLIN5, TLN1, SPINK7, ZNF549, TRIP11, TMEM41B, WASF2, SYTL5, STING1, TAS2R20, TTLL4, UNC13C, SNX3, ZFP36, RNASET2, RPS6KA1

Column: peerj-13-20467-s006.xlsx-c5_go_v2023_2_Hs_symbols-Unnamed_1430
Genes (58): TRMT10B, PTPN1, TMEM59, SLC2A10, TAB2, SOX9, SERGEF, RHOXF2B, WNT4, SMAD2, VXN, TTLL5, UGT1A4, TAS2R3, SF3A1, TARBP2, TLR2, TRAF4, SPOCD1, TLN2, TBX5, ROR2, USP17L2, PSMC3, SPON2, TRIM21, SEPTIN10, ZFP37, WNK1, PLOD2, QARS1, TBC1D22B, YY1AP1, UNC13D, SCAP, SLC39A3, SOCS2, SLC25A46, WASF3, TENT4A, SCTR, TNFSF9, SESN2, RNF125, SOD1, RPS6KA3, SLC39A5, SKI, ZNF550, STXBP3, ZNF705A, ZHX1, TUBGCP4, ZNF92, TRIB1, SYVN1, UBXN2A, STK10

Column: peerj-13-20467-s006.xlsx-c5_go_v2023_2_Hs_symbols-Unnamed_1431
Genes (58): TACR2, ZNF711, TM9SF4, TBC1D23, RPL13A, TSC1, SLC39A4, TRIM25, RNF135, RIF1, TUBGCP5, SLC40A1, TNIP2, TMEM74, TLX3, TADA3, TRIB2, TBCA, SLC26A5, ZNF551, TRAF7, SFPQ, TEPSIN, WASF1, USE1, SLC35C1, SKIL, SF3A2, TAS2R30, SCARB1, WASL, TBX6, UGT1A5, ZHX2, STXBP4, PLOD3, PSMC4, RPS6KA6, SOD2, ZBED6, WNT1, SEPTIN11, ZNF93, SPOUT1, ZFP57, SMAD3, PTPN2, SP1, SERP1, USP18, TTLL6, SOD1, SDCBP, UCHL1, STK11, QDPR, WNT5A, SPRR2A

Column: peerj-13-20467-s006.xlsx-c5_go_v2023_2_Hs_symbols-Unnamed_1432
Genes (58): TAS2R31, SCD, SOD2, TGFB1, TRIB3, SRC, TAF1, SPACA3, SUMO1, WNT10B, TUBGCP6, TNF, USP19, PSMC5, TREM2, QKI, TBCB, TBC1D24, TMC1, TOMM70, UGT1A6, ZNF552, TTLL7, PLP1, SEC13, SMAD4, SKOR1, WFS1, TRIM27, ZHX3, WASHC5, RPS19, ZFP69, SERPINE1, SORD, STK16, SLC9A1, WTIP, ZNF98, SLC35F6, TAMALIN, SEPTIN12, SFRP1, TCF12, SPTY2D1, ZBTB11, ZNF740, SF3A3, UCN, RNF166, TMEM102, USH1G, PTPN6, SLC27A5, TSC2, RING1, RPTOR, SLC39A6

Column: peerj-13-20467-s006.xlsx-c5_go_v2023_2_Hs_symbols-Unnamed_1433
Genes (58): WNT11, PTPRC, TMEM131L, ZNF827, WWC1, TBC1D2B, TRIM3, ZFP69B, SCGB1A1, TMC2, ZBTB14, UCN2, TOP2A, SRC, TSG101, TGFBI, QPRT, SMAD1, USO1, SKOR2, ZIC1, TCF15, SRMS, TNFRSF1B, TUT4, SLC30A9, SF3B1, SORL1, PLPP1, SLC39A7, TBCC, TRHDE, UGT1A7, TTLL9, ZNF554, PSMC6, SPEN, SECTM1, RMI1, SERPINE2, WHRN, RNF185, ZNF99, RPS6KB1, SFRP2, SOX10, TAS2R38, WASL, SMARCA4, SEPTIN14, SLC39A8, USP22, RRAGA, TANGO2, STK17A, TRIM27, TAF7, SURF1

Column: peerj-13-20467-s006.xlsx-c5_go_v2023_2_Hs_symbols-Unnamed_1434
Genes (58): ZNHIT1, TMEM47, TBCD, SRGN, WDPCP, SRPK1, TRIAP1, WNT2, UGT1A8, TGM4, SMAD2, WNT3A, SLC34A1, PSTK, SOS1, SEPTIN2, ZBTB33, ZFP90, PTPRH, SPHK1, TTN, TUT7, QRSL1, TSNARE1, TBC1D3, SLC6A3, STK17B, SESTD1, SLC39A8, TCF23, PLPP2, TAOK1, SCIMP, RNF19B, ZSCAN1, TANGO6, UCN3, SKP2, TSC1, SF3B2, SMO, USP25, TOX3, SFRP4, WWC2, RRAS, ZIC2, SEH1L, RRAGB, RMI2, ZNF555, SV2A, TMEM100, USP20, TAS2R39, TRIM31, SOX4, CNOT12

Column: peerj-13-20467-s006.xlsx-c5_go_v2023_2_Hs_symbols-Unnamed_1435
Genes (57): TBC1D30, SMPD3, RNF213, SP140, USP27X, TXNDC2, ZFPM1, WWC3, TMEM8B, SELENOK, UGT1A9, SRPK2, TCF3, TAS2R4, RRAGC, ZSCAN1, TGOLN2, USP33, ZNF556, WDR47, TSPO, ULBP1, RAB38, TRIB1, SETD2, TBCE, SV2B, WHR1, SLC10A1, TAOK2, ZSCAN10, TRIM41, TNRC6A, ZC3H14, SLC39A9, SPHK2, ZIC3, TUBA1A, PTPRZ1, SH2B1, TMEM108, SEPTIN3, SOX1, SLIT1, PLPP3, TSC2, WNT5A, RNF138, RRAS2, SCN11A, SMAD3, WNT2B, SRP9, TP53, PTK2, SLC3A1, SF3B3

Column: peerj-13-20467-s006.xlsx-c5_go_v2023_2_Hs_symbols-Unnamed_1436
Genes (58): TNRC6B, ZCCHC17, SOX10, SPI1, SH3RF1, SEPTIN4, TMEM120A, TRIB2, TUBA1B, SMURF1, USP29, SV2C, PLPP6, STK24, SLC6A3, ZZZ3, TSPO2, TCF4, TBCEL, TSG101, RNF216, TRIM5, SLC40A1, TP53BP2, TXNDC8, RREB1, SF3B5, WWOX, SCN5A, WNT7A, TAP1, PTRH2, USP6, SLC12A3, ULBP2, WDR62, SRRT, TICAM2, WNT3, TAOK3, SMAD4, RAB3GAP1, TAS2R40, SPARC, ZNF557, ZSCAN12, PTK2B, RRAGD, RNF168, TMIGD1, TBC1D31, SRR, SLIT2, ZIC4, SFN, ZFPM2, UGT2A1, SELENOS

Column: peerj-13-20467-s006.xlsx-c5_go_v2023_2_Hs_symbols-Unnamed_1437
Genes (57): TAS2R41, SPART, SLC41A1, SVOP, SMAD5, WEE1, STK25, ZNF558, RNF169, RAB3GAP2, SLIT3, TMEM150C, TBC1D32, ZIC5, PTK6, ZCCHC4, TMIGD2, TUBA1C, RSPH4A, SRSF10, TNRC6C, TCF7, RRM1, USP6NL, TRIB3, SELP, TARBP2, WNT3A, SEPTIN5, SLC1A1, TSHR, SFRP1, TRIM56, ZSCAN16, WWP2, TAP2, PLTP, SMURF2, YBX3, USP38, TXNRD3, SH3RF2, TP53INP1, SPINK1, ZFTA, TBP, PTTG1IP, UGT2A2, SF3B6, TTC21A, ULBP3, SOX11, SLC6A4, TJAP1, RNF26, SCNN1A, SSC5D

Column: peerj-13-20467-s006.xlsx-c5_go_v2023_2_Hs_symbols-Unnamed_1438
Genes (56): SVOPL, TBC1D5, UNC93B1, TCF7L2, PUF60, TUBA3C, SNAI2, SRSF12, TYRO3, TP63, SMAD3, ST13, RNF31, SFRP4, SPATA18, TCAP, ZIK1, TMEM25, YWHAG, SH3RF3, SLC45A2, SLF1, RSPH6A, PTK7, PM20D1, SMAD6, ZNF559, SEMA3A, RNF2, SPINT1, USP47, WHRN, ZSCAN18, TOB1, TMOD3, SGF29, SLC1A2, STK26, SEPTIN6, TLCD3B, USP7, ZGLP1, WNT4, SCNN1B, TTC21B, SOX13, TSPYL2, RRM2B, RABL3, ZCCHC7, TRIM6, TARDBP, TRIM13, UGT2B10, TAS2R42, WWTR1

Column: peerj-13-20467-s006.xlsx-c5_go_v2023_2_Hs_symbols-Unnamed_1439
Genes (57): RNF20, ZIM2, TUBA3D, TLR1, TBCK, TNC, STK3, SNAP23, TAS2R43, TMEM98, TCF4, SLC46A1, XBP1, ROMO1, SLF2, SMAD9, PTPA, PM20D2, UVRAG, TOLLIP, RACK1, SMAD4, SRSF3, USP15, SEMA3E, TP73, WNK1, ZSCAN2, SFTPD, TBC1D13, WNT5A, IFT56, ZGPAT, ZNF559-ZNF177, ST6GALNAC1, ZCCHC8, SHARPIN, TCFL5, TBC1D7, SPATA19, SPN, SHANK1, SLC1A3, YWHAH, RSPH9, SOX14, USP50, TRIM62, TTBK1, UBAP2L, TRIM2, PXT1, SEPTIN7, UGT2B11, RRP8, TAP1, SCNN1D

Column: peerj-13-20467-s006.xlsx-c5_go_v2023_2_Hs_symbols-Unnamed_1440
Genes (57): ZIM3, RTN4, TCL1A, YWHAQ, ZCCHC9, WNT1, TRIM21, SNAP25, SEMA4C, TUBA3E, PMAIP1, TOM1, TPD52L1, SRSF4, SGIP1, USP51, TNF, TBC1D17, XDH, SCNN1G, TMIE, UGT2B15, SEPTIN8, SLC46A2, VAC14, SHOC2, PYCARD, STK31, TBC1D8, SMAD5, IFT70A, RNF212, TRPM4, SPON2, SOX2, TBK1, PXK, USP20, TAS2R45, WNT6, UBB, RSL1D1, ZSCAN20, STAB1, SMARCA1, TTN, SLFN12, TAP2, SLC22A12, ZNF560, ZHX1, RAMP1, SHANK2, SPATA33, RORA, TLR2, TCIM

Column: peerj-13-20467-s006.xlsx-c5_go_v2023_2_Hs_symbols-Unnamed_1441
Genes (56): SOX3, ZNF561, VAMP2, TRPV4, AFG2A, TBX1, SLC4A1, TBC1D9B, SLFN14, SNAP29, TLR3, SMARCA2, TPT1, TBC1D5, SIAH1, STAB2, ZSCAN21, ZKSCAN1, RUFY3, SLC24A4, ZHX2, STK32A, RTEL1, SRSF6, ZEB2, TMOD2, PYCR1, USP33, XIAP, PMM1, TCIRG1, YWHAZ, TAS2R46, SPP1, UGT2B17, TCAF1, RARA, UBE2B, TOMM7, WNT10A, TXK, SGK1, RPL13A, TCP1, SHANK3, RNF212B, SDC1, WNT7A, TUBA4A, PYGL, TNFAIP6, SMAD6, VAMP1, TRIM25, SEPTIN9, SEMA4D

Column: peerj-13-20467-s006.xlsx-c5_go_v2023_2_Hs_symbols-Unnamed_1442
Genes (55): WNT10B, ZFC3H1, SDF4, TCAF2, SIN3A, TBCE, USP4, SLC4A10, TRIM3, STAP1, SPG7, S100A11, ZSCAN22, TCIM, RNF40, TRADD, SLC25A33, PMM2, RARS1, TXN, TUBA4B, SMAD2, TCP11, SMARCA4, TDO2, UBE2J1, STK32B, ZHX3, TSC22D1, TLR6, SMAD7, ZACN, TMPRSS11E, YAP1, TCAF1, SERTAD1, SEMA5A, ZKSCAN2, RPL30, TIPE2, TAS2R5, ZNF562, VAMP3, SNAP47, SHARPIN, VAMP2, TP53, UGT2B28, QARS1, SRSF7, WNT9A, RTN4R, SOX4, SGK2, SPRY1

Column: peerj-13-20467-s006.xlsx-c5_go_v2023_2_Hs_symbols-Unnamed_1443
Genes (57): SHC1, UBE2Q1, TLR7, SLC26A3, ZSCAN23, TEAD1, QRICH1, SH3GL3, RPL39, TUB, SPHK2, TSC22D3, SEMA6A, RNF8, QDPR, RARS2, ZKSCAN3, VAMP7, SMARCA5, RTN4RL1, TAS2R50, ZFP69B, TBR1, TUBA8, PMVK, UTRN, TCAF2, TCL1A, SMAD3, SRSF9, TCP11X1, TMPRSS3, SNAPIN, STAT1, SOX5, UGT2B4, ZIC2, WNT9B, ZC4H2, S100A12, TYRO3, TCIRG1, VAMP3, SDK1, SLC4A11, ZNF563, SMARCA4, SIN3B, TP53INP1, STK32C, TRIM31, WNT11, SETD2, TNFRSF12A, SPTA1, YBX3, TRAF1

Column: peerj-13-20467-s006.xlsx-c5_go_v2023_2_Hs_symbols-Unnamed_1444
Genes (57): STAT2, TMTC4, WT1, SOX6, TCL1B, SHH, SSB, TRIM32, TCF7L2, STK33, SMARCB1, ZSCAN25, TLR8, VAMP4, TEAD2, S100A14, TCTA, ZFP91, SLC4A2, TBX6, TUBA1A, ZNF564, TUBAL3, SMCHD1, UGT2B7, SEC31A, ZKSCAN3, SPHKAP, WNT16, TAS2R60, SMAD4, YJU2, QRSL1, TP53INP2, SLC26A5, SEMA7A, UTS2, SINHCAF, RASGRP1, TRAF2, UACA, SNCA, ZKSCAN4, SH3GLB1, TCN1, RORA, RPS19, RTN4RL2, SETDB2, RABEP1, TSLP, ZDHHC15, UBE3A, VAMP8, PNKD, TNFRSF13C, SPTBN1

Column: peerj-13-20467-s006.xlsx-c5_go_v2023_2_Hs_symbols-Unnamed_1445
Genes (57): VAV1, UBASH3B, TEAD2, ZFX, TUBA1B, WNT2, SPIRE1, SETMAR, TCHP, SH3TC2, RAB10, ZKSCAN5, TRIM38, TPCN1, UBR2, SLC4A3, SNCAIP, RPS6KA3, UTS2B, STK35, RORB, TEKT2, UGT3A1, STAT5B, TAS2R7, PNLIP, TSPAN32, SMARCC1, TCIRG1, RACK1, SPTBN4, SMAD6, SEPTIN4, TCN2, ZMPSTE24, ZSCAN26, S100A2, SSC5D, SMCR8, TRAF3, TUBB, VAMP5, TLR9, TNF, SLC26A6, YTHDF2, WWTR1, CRIPTO, SHISA5, ZNF565, RB1CC1, SOX8, SELE, TNFRSF14, RUVBL1, SKIC8, ZDHHC17

Column: peerj-13-20467-s006.xlsx-c5_go_v2023_2_Hs_symbols-Unnamed_1446
Genes (57): SKP1, TNFRSF18, SPNS1, ZKSCAN7, ZFY, ZMYM2, RORC, SLC4A4, XBP1, TPCN2, RUVBL2, TUBA1C, SOX9, TCP1, SMPD1, ZDHHC2, SPX, WNT2B, TENM1, YTHDF3, PNP, SHISA7, TEC, TERT, VAMP7, ZNF566, SELENOS, TUBB1, TSPAN6, TM9SF2, RPS6KA4, S100A7, TAS2R8, SMAD7, STK36, TNFRSF1B, STATH, SMARCC2, SERINC3, TCIRG1, RAD21, SHANK1, TRAF4, TENM4, VAV2, ZSCAN29, SFN, SNCB, RBM24, VDAC1, SLC27A1, UGT3A2, RAB11A, TRIM39, UBE2C, UBTFL1, STAT3

Column: peerj-13-20467-s006.xlsx-c5_go_v2023_2_Hs_symbols-Unnamed_1447
Genes (56): RPA1, TPMT, ZNF567, PNPLA2, TEK, SMARCD1, SELENOT, TRAF5, RBM3, TRIM45, SHKBP1, STAU1, TCTN1, SHANK3, UBE2I, ZKSCAN8, ZDHHC5, RWDD1, SMARCA1, ULK1, STK38, SLC27A4, TAS2R9, ZMAT3, TTBK1, TECPR2, WNT3, RPS6KA5, VAMP8, SKP2, TESC, SQOR, TM9SF4, VEGFA, YWHAB, SLC4A5, SERPINB3, TUBB, TERF1, RAD9A, RAB11B, UBXN8, SPAG6, SFRP1, TNFRSF21, XDH, SNCG, ZMYM5, STING1, SMPDL3B, SRC, ZSCAN30, S100A8, VAV3, TUBB2A, TENT5A

Column: peerj-13-20467-s006.xlsx-c5_go_v2023_2_Hs_symbols-Unnamed_1448
Genes (57): SHOC2, WNT3A, TUBB2B, SMURF1, TESPA1, TENM1, SLC4A7, UNC93B1, TRIM58, TNNC1, ZMYND19, ZMYND11, ZSCAN31, SQSTM1, RPS6KB1, TCTN2, XRCC2, TNFSF11, SNPH, RPA2, ZMIZ1, SPAG9, RWDD3, UCHL1, RBM4, UBE2L3, SERPINF2, RAB12, TELO2, ZNF568, SHH, VHL, TXN, VAPA, RAF1, SLC2A1, STC2, SLA2, TENT5C, SRF, S100A9, PNPLA3, SMARCA2, VCAM1, TPO, SMARCD2, TRAF6, TBXA2R, ZMYND8, YWHAG, STK38L, TF, SGF29, SELP, STMN1, TMBIM1, TTLL12

Column: peerj-13-20467-s006.xlsx-c5_go_v2023_2_Hs_symbols-Unnamed_1449
Genes (57): PNPLA4, RSAD2, VIL1, ZNF106, SMURF2, UCN, SLC2A10, UPK3A, TEK, UBE2S, TWIST1, SERPINA12, RBM4B, YWHAZ, THBS1, ZSCAN32, SRPX2, TNFSF13B, STMP1, TRAF7, STK39, RAB13, TCTN3, TMBIM4, SMARCD3, ZMYND15, SPART, SNX14, ZMYND8, TXNIP, SLC4A8, VAPB, RPA3, TNNC2, STOX1, SAMHD1, SGO1, TERT, TUBB3, TENM1, RAG1, SLF1, TRIM67, ZNF569, S100P, SESN1, TPP1, WNT4, TFAM, SMARCA4, TERF1, VCP, SHOX2, SHISA6, XRCC5, SRC, ZMIZ2

Column: peerj-13-20467-s006.xlsx-c5_go_v2023_2_Hs_symbols-Unnamed_1450
Genes (57): RPA4, SHISA7, ZSCAN4, TEX264, ZNF804A, STK4, ZBTB7A, SLC4A9, SNX19, UBAC2, RBM8A, SLC2A4, TESC, THY1, VEGFA, STOM, TRIM71, SGO2, TNNI1, SPAST, TERT, SMARCA5, TECTA, TNFSF14, ZNF146, SNAI1, ZMYND8, SUPV3L1, TMC6, WNT5A, SLF2, TFAP4, SASH1, UCP2, RTN4, USE1, VKORC1, UBXN1, PNPLA8, VAV1, SRRT, SSBP1, ZNF57, TWSG1, SERPINE1, SMARCE1, TRAP1, TRAF2, TUBB4A, XRCC6, SIAH1, SESN2, ZMYND11, RAB14, RALB, TERF2IP, S1PR1
